Paper: PMC11145557
Gene lists read by software from the paper's tables and supplementary files (Rummagene). Names were converted to human gene symbols, whatever the organism studied; row order is not kept.

Column: mmc2.docx-0-Genes
Genes (8): ARID3A, CDK6, DCK, DDB1, GAPDH, GPX4, PTEN, SLC29A1
